Paper: PMC8831862
Source: Rummagene, which extracts columns of genes from supplementary tables. Genes are given as human symbols even where the study used another organism, and not in the table's order.

Column: Table3.XLSX-DEGs_between_COL1-OI_and_non-OI-Unnamed_0
Caption: Click here for additional data file
Genes (188): XRCC2, CSGALNACT1, LRRC8B, ADGRG6, CFAP251, MATN2, NKX3-2, COL14A1, GALNT14, MYO7B, PKIB, ADAMTS15, PDPN, PLEKHG4B, WWC1, CDCA7, NCAM2, DTL, KRT18, TUBA4A, TSPAN2, NRXN3, CKAP2L, COL4A1, FAM43A, B4GALNT3, SDK2, SOD3, PCDH7, SHANK2, TTK, NMNAT2, PM20D2, GDF10, PPARG, DKK1, RDH10, MCM10, WNT7B, MND1, CD24, NUF2, ASPM, ARRB1, EN1, LCTL, NGEF, RHOJ, PCOLCE2, CDH3, BAALC, ATF5, PRXL2A, KCNS1, KIAA1755, LAMA2, IRX2, ZGRF1, ANLN, ERBB3, SCN9A, HAS3, PLCB4, FMN1, HAS2, WDHD1, IRAG1, SLC24A3, CENPF, DLGAP5, PTGIR, TRH, PADI2, ZG16B, KIF15, TMEM178B, MAF, ACTC1, DMD, SUSD2, BLM, SYNPO2, ALDH1A2, TOP2A, MELTF, STC1, PI16, CCDC3, SGCG, TLCD2, CENPE, BMP8B, GPRC5B, TNS1, NDNF, TFPI2, KRTAP1-1, SGO2, CAVIN2, RNF144A, MBP, ABCA6, SGIP1, KIF20B, RAB27B, E2F8, ACKR3, HMMR, COL4A4, ELN, CENPU, CLDN14, TNFRSF19, RBP4, POSTN, FBLN2, ERCC6L, PTGIS, MFAP3L, EYA1, MFAP5, KCNS2, ACVRL1, CYGB, COL10A1, MGAM, S1PR5, KRT8, IFIT2, MNS1, FLVCR2, PLK4, PBK, OXTR, MFGE8, LIMS2, KIF14, ST8SIA2, ENPP1, PTGER1, PRSS3, CACNB4, NRN1, FAM111B, NPTX2, TINAGL1, LRRC32, CLEC2B, BRIP1, MEDAG, IFIT1, CCDC81, MFAP4, GALNT3, EFEMP1, TEK, BST1, PTPRH, PRR15, ARHGAP20, THBS4, MASP1, GATA6, NCAM1, COL4A2, BCL2, EPHA3, ISLR, ITPRIPL1, PCDH10, ABCC3, GFRA2, CADM1, MYH11, CCBE1, TCF7L1, LRRN1, SAMD5, DEPTOR, ADRA2C, CLDN11, IL20RB, IFI27, HLA-F, LYL1, KRTAP1-5, NLGN1, SULF1
